Paper: PMC13522204
Gene lists read by software from the paper's tables and supplementary files (Rummagene). Names were converted to human gene symbols, whatever the organism studied; row order is not kept.

Column: v1.xml-TABLE_1-Gene_symbol
Genes (9): E2F4, ESR1, FOS, FOXA1, HCFC1, MAX, MYC, PML, TP63
